Paper: PMC9338204
Source: Rummagene, which extracts columns of genes from supplementary tables. Genes are given as human symbols even where the study used another organism, and not in the table's order.

Column: 12672_2022_Article_533.nxml--Gene
Caption: to evaluate the mRNA expression levels of CCR7 and macrophages-related genes in OSCC and THP-**1**  Primers used for qRT-PCRGAPDHCCR7CD68CD206CD163IL-10TGF-β1
Genes (6): CD163 MRC1 IL10 CCR7 CD68 GAPDH
